Paper: PMC10826120
Source: Rummagene, which extracts columns of genes from supplementary tables. Genes are given as human symbols even where the study used another organism, and not in the table's order.

Column: 13040_2024_Article_355.nxml-Table_2-Gene
Genes (5): ADAM10, FBLN2, NHSL1, RUNX1, ST3GAL1

Column: 13040_2024_Article_355.nxml-Table_3-Gene2
Genes (5): FERMT2, MMP28, PI4K2B, TPST1, VAV2

Column: 13040_2024_Article_355.nxml-Table_3-Gene3
Genes (6): ALDH3B1, CDH13, FAM76B, FERMT2, PLAGL1, TMPRSS15

Column: 13040_2024_Article_355.nxml-Table_4-Gene
Genes (7): FERMT2, NPSR1, PLAGL1, SEPSECS, SYCP2L, TMPRSS15, VAV2

Column: 13040_2024_Article_355.nxml-Table_5-Gene
Genes (17): DGCR6, DNAH5, FARS2, GNAL, HNRNPA1, LARS2, LCMT1, LINGO1, LMBRD1, LYRM7, NECTIN2, PRMT7, RAB3GAP1, RYR3, SLC4A4, TOMM40, TPO

Column: 13040_2024_355_MOESM1_ESM.docx-4-Gene1
Genes (23): ADAM18, ANXA13, ATOH8, DNAH5, DPP10, EVC, IGSF21, LINGO1, LYRM7, MAP3K21, MDFI, NIM1K, PPP1R3B, ROBO2, SACK1B, SELP, SERINC2, SLC6A17, SPTBN4, TENM3, THSD7B, TPO, ZNF474

Column: 13040_2024_355_MOESM1_ESM.docx-4-Gene2
Genes (26): ADAM18, ARRDC4, FARS2, FGF12, FIRRM, GJC1, GNAL, HCRTR2, LAMA2, LARS2, LINGO1, LMBRD1, LYRM7, MRPS35, NIM1K, PPP1R3B, PRMT7, RAPGEF4, ROBO2, RYR3, SHOC1, SLC4A4, SLC6A5, SOX6, TAFA2, ZNF474

Column: 13040_2024_355_MOESM1_ESM.docx-4-Gene3
Genes (21): ADAM18, DGCR6, FRMPD4, GNAL, LINGO1, LMBRD1, LRMDA, NECTIN2, NEDD1, PCP4, PLEKHG2, PRMT7, PSG4, PTPRT, RAD51B, REP15, SIPA1L3, SNX30, SOX6, TAFA2, ZNF331

Column: 13040_2024_355_MOESM1_ESM.docx-5-ANXA13
Genes (15): CBX5, CDH13, DGCR6, DNAJB8, DNER, DPP10, EEFSEC, FAM76B, FARS2, FBLN2, FERMT2, GNAL, SACK1B, SHOC1, TAFA2

Column: 13040_2024_355_MOESM1_ESM.docx-5-GPAM
Genes (13): HCRTR2, HIF1AN, HMCN2, LAMA2, LCMT1, LYRM7, MBD2, MCPH1, MELK, MGAT5, MMP28, NDFIP1, NHSL1

Column: 13040_2024_355_MOESM1_ESM.docx-5-RP11-63E5_6
Genes (17): RUNX1, RYR3, SAMSN1, SLC4A4, SNX30, SOX6, SPARC, SPOCK1, ST3GAL1, SYCP2L, TAF15, TMPRSS15, TPO, TPST1, TRIP12, UGGT1, VAV2
